Gene lists read by software from the paper's tables and supplementary files (Rummagene). Names were converted to human gene symbols, whatever the organism studied; row order is not kept.

Genes (15): PTPN11 RBFOX2 NSD1 SMAD2 RPL5 AKAP12 ADIPOQ NOTCH1 POGZ SULF1 ACTB CYP21A2 CHD7 KMT2D GDF1
Column: v1.xml-Table_2-Gene

Genes (10): RAMP3 HYCC1 PCCA BCAR3 SYTL3 TELO2 ANKRD55 DOCK10 MAPK8 KLK9
Column: v1.xml-Table_3-Gene

Paper: PMC9000521
